Paper: PMC9250163
Gene lists read by software from the paper's tables and supplementary files (Rummagene). Names were converted to human gene symbols, whatever the organism studied; row order is not kept.

Column: 12885_2022_9824_MOESM2_ESM.docx-0-Gene_ID
Caption: Raw NGS data details are presented in additional file **2**  Additional file 2. Raw NGS data of patients with SBA
Genes (17): APC, BRAF, CDKN2A, CTNNB1, EGFR, ERBB2, ERBB4, FBXW7, GNAS, KIT, KRAS, NOTCH1, PIK3CA, PTEN, STK11, TP53, VHL
